Paper: PMC12270914
Source: Rummagene, which extracts columns of genes from supplementary tables. Genes are given as human symbols even where the study used another organism, and not in the table's order.

Column: 43587_2025_883_MOESM2_ESM.xlsx-SupTable3-Supplementary_Table_3_Correlation_between_the_expression_of_genes_in_the_DNAm_IC_signature_FDR_0_05_and_model_s_CpGs_beta_values
Genes (557): CCR3 C11orf24 MAPK14 ABCA6 PLCB1 RNF125 MLLT3 IRF8 TIAM1 MAF CD6 TC2N IL7R FLT3LG ZFP64 MARCHF3 KREMEN1 CDK14 ZNF438 TUBB1 KLF12 ENPP2 UBASH3B ZFYVE9 DCLK2 PRKCQ DGKG WDR7 SYT17 SYVN1 ROR1 UTY FCAR PIK3AP1 VPS37A TRAF3IP3 TBC1D1 APOBEC3G COL4A3 IKZF2 MAP7D2 TRMO MICB HRH4 SHOC1 JADE3 SCIMP NPAT HABP4 GIMAP1 IL7 ACVR2A RUNX2 PITPNC1 FARP2 ADAM29 LYN EEIG1 NCOA3 CD37 STX7 TIFA ANKRD55 FBH1 ABCA9 IL6ST TOR1AIP2 SLC50A1 PLPP5 GPM6A PGAP1 DLG2 ANGPTL1 ARHGAP10 IL11RA DOCK9 NAA16 UBA1 SMG7 CLEC17A FAM110A USP9Y TEAD2 ABLIM1 PRDX1 CLNK TSHZ2 ARHGEF6 MACF1 FHIT AMFR CCDC68 MMP9 LTBP3 LILRA4 KHDRBS2 ILRUN PHTF1 CABLES1 WNT16 CCR4 BEND4 CCDC50 HAPLN3 CASP6 DOK2 GPLD1 JUN RALGPS1 S100Z TRAT1 ATP8B2 CD274 FGGY PTPRO DNMT1 LAT LAMC1 PDK1 CYB5R2 ENOSF1 TRIB2 NOG BEX2 ST3GAL5 KCNN4 HACD1 FCER2 ACKR3 JAM2 PNOC TARBP1 FAM184A CD40LG ANXA4 HP ALOX5 SLC8B1 EPHA1 FIG4 FYN ZBTB32 ANTXR2 KLRB1 ZAP70 ITK IL40 QSOX2 SIPA1L1 CLCN4 TMSB4Y DYRK2 HLA-DMA GALNT14 MYC AP1S3 ATP10A CD3D TMC8 RGS7 DUSP16 FHDC1 TCEA3 RPS4Y2 DNMBP DGKA SH3YL1 MID2 ACSL1 ICOS VAV2 E2F7 IPCEF1 SLC6A16 BEX3 ABCB4 AP3M2 NLGN4Y ID3 FCRL3 H3C4 PDE4D CERS6 SSBP2 COL4A4 UBASH3A ZFX ITGA6 AK5 POU2AF1 NSF HELB GATA3 MAP2K6 METTL9 WDFY4 BMP2K INPP4A CD247 CLIC4 RAP1GAP TESPA1 BCL2L11 NELL2 PKD2 PARP9 PCNX2 ANXA3 DUS2 CD226 LEPROTL1 ARHGAP17 GPT2 SYNJ1 ANKRD22 RUBCN SATB1 TP53I11 GSTM2 RUBCNL RASGRF2 GCNT4 ERI1 EPHX2 CELSR1 CD200 GCSAM PAX5 TMEM106B PDE7A ACADSB PEG10 CD200R1 STK39 APOD SARAF PLSCR1 IFT38 ANK3 BMF TBC1D4 KLF8 GIMAP7 SEMA4B DMD CYSTM1 PAWR TNIK MYO1C PUDP MGME1 CD40 MGAT4A GNAI1 IFNGR2 LRRC8C ABCD2 PLCL1 HHEX AIM2 APBB2 PTPN1 IRF4 SRPK1 GPR183 SLC26A8 SERPING1 CLEC4D RPS4Y1 LRRN1 AAK1 ZCCHC14 TNIP1 SESTD1 CASP10 DDX3Y FAAH2 EPHA4 ADPRM VSIG4 MLH3 PRKCA MCOLN2 PHEX SLC16A10 RAPGEF3 SLC9A7 PXK UGCG TRAM2 GAB1 RORA ULK2 TRIM25 INPP5F CKAP4 FYB1 SLC35D1 MAN1C1 NT5DC3 PATJ SFXN1 TNFSF8 CPEB4 STARD7 CHD3 TCF7 HECTD2 TXLNB CD2 TRIM6-TRIM34 ATXN1 RAPGEF6 LINS1 RCAN3 BCL11B TRAK1 SNX10 CFAP36 PIK3R1 REPS1 PDE7B G0S2 FCRLA PLCG1 BLK BTG2 PLXDC1 CLC FMOD PRKCE TRIM4 CAPN3 MYO1E MRPS33 EGR2 C5 DENND5B GABRB2 NR3C2 BCL11A BCL6 CUBN THEM4 TXK GIMAP4 IL4R ADAMTS6 CYB561A3 SLC7A6 IL5RA TTC39B GPR84 BLNK GIMAP2 WASF1 GRAP2 GPHN CD3G ACTA2 SLFN5 DAD1 OXNAD1 FCGR1A SLC1A4 IL12A ARK2C FMO3 XKRX CEACAM1 BAG3 SFTPB AKR1E2 HEPH DENND2D SPEF2 KBTBD8 ARL4C SEPTIN1 CD96 DPP4 H4C5 CD59 DHRS3 GRB2 ADAM23 CDR2 RASGRF1 PTPN13 TRPC1 BTK KDM5C MAP2 RAB27B ARHGAP24 TTC39C BMPR2 CREB3L2 PRKX SLC4A7 PDE9A KDM6A OSBPL10 KLRF1 CD19 BCAR3 CD28 MCTP2 ELOVL5 AKT3 CD3E RECK IGFBP4 SNX8 PCSK5 KMO DSC1 SCML4 CAMSAP2 EDAR TIMELESS GTPBP1 NAP1L2 PRICKLE1 VSIG1 INPP4B RFTN1 APBB1 SYK WWP1 PRKACB CTNNA1 AZIN1 LDLRAP1 GRPEL2 WDR91 ARG1 FDFT1 UBE2J1 ARRB1 SPART APBA2 SPATA6 STING1 NEK8 CXXC5 USP6NL SMIM14 KIAA0040 TNRC6C STS TMEM204 CACNA1I CAMK2D CDK6 CD180 EZR CLMN FZD6 GIMAP6 ZNF415 ESYT2 MAL PLCG2 CD53 SYNJ2 RHOBTB2 RNF144A LDHB HAVCR1 SERPINB6 LEF1 DDX3X FCRL5 SETBP1 AGPAT5 MNMIP1 STAT4 LRP6 HCCS RETREG1 RASGRP3 GAB2 ETS1 TCF4 FAM111B CLIP4 DLGAP4 FCRL2 CASP5 WEE1 ADAMDEC1 TNFRSF13C PHF21A KLHL3 CD83 IL2RB NUCB2 CDC14A ZFY LIX1 CYSLTR2 GYG1 AKR1C3 NMT2 PRKCH E2F5 GPRASP1 WWC2 TSPAN18 TPP2 SLC23A2 SERINC5 TSBP1 CAMK4 SLC2A1 LPIN1 TOP6BL RASA3 ADPRH PDE3B GGA2 RADX CACNA1E GIMAP8 SH2D1B ZNF33B ABTB3 PCYOX1 PLEKHA1 MPRIP CTSH SCML1 ZDHHC23 MROH9 MPP7 GIMAP5 TP53I3 IL33R EIF1AY NDRG2 TASL FCGR2B DSC2 SORCS3 ARHGAP44 KCNH8 TMEM268 CD4 SH2D1A ANXA2R VOPP1 AQP3 ALOX15 JDP2 LRIG1 PDCD1LG2
